Paper: PMC11430388
Source: Rummagene, which extracts columns of genes from supplementary tables. Genes are given as human symbols even where the study used another organism, and not in the table's order.

Column: biomimetics-09-00509.nxml-Table_A5-Function; biomimetics-09-00509.nxml-Table_A6-Function
Genes (10): F11, F3, F9, F7, F8, F5, F2, ATP5PF, F10, F12
